Paper: PMC12820118
Source: Rummagene, which extracts columns of genes from supplementary tables. Genes are given as human symbols even where the study used another organism, and not in the table's order.

Column: 41598_2026_Article_35720.nxml-Table_2-Protein
Genes (6): CD8A CD4 SMN1 NCAM1 PTPRC BCL6
